Gene lists read by software from the paper's tables and supplementary files (Rummagene). Names were converted to human gene symbols, whatever the organism studied; row order is not kept.

Genes (763): A1BG, ACBD3, ACSL4, ACTA2, ACTB, ACTC1, ACTG1, ADAM12, ADAM17, ADAMTS1, ADSS2, AFG3L2, AGPAT2, AGPAT4, AGT, AGTRAP, AHCYL1, AHNAK, AIF1, AKAP12, ALDH1L2, ALDOA, ALKBH5, ANGPTL2, ANKH, ANKRD1, ANKRD12, ANO1, ANO6, ANXA2, ANXA5, AP2S1, AP3S1, APOC1, APPL1, ARCN1, ARF5, ARF6, ARFGAP3, ARGLU1, ARHGDIB, ARHGEF40, ARID1B, ARID5A, ARL3, ARLN, ARPC1B, ARPC2, ARPC4, ARPP19, ASPN, ASS1, ATF5, ATG12, ATP1B1, ATP2B1, ATP6V1G1, AXL, BACC1, BACH1, BAD, BASP1, BBLN, BCAP31, BCAT1, BCL2A1, BEX3, BGN, BHLHE40, BHLHE41, BICC1, BLOC1S2, BNIP3, BNIP3L, BSG, BTF3, BZW1, C11orf96, C12orf57, C19orf53, C7, CA9, CALCOCO2, CALD1, CALM1, CALU, CAMTA1, CAPZB, CARS1, CASK, CAV1, CAVIN1, CCDC34, CCDC47, CCDC80, CCL2, CCN4, CCNB1IP1, CCND1, CCNI, CCNL1, CCPG1, CD248, CD276, CD44, CD9, CD99, CDC34, CDC42EP5, CDH11, CDKN2B, CEBPB, CEBPG, CERCAM, CFAP36, CFH, CFI, CHD9, CHMP4B, CHMP5, CIB1, CILP, CILP2, CKM, CLINT1, CMIP, CMSS1, CMTM3, CNIH4, CNN1, COA8, COL14A1, COL15A1, COL1A1, COL1A2, COL3A1, COL4A1, COL4A5, COL6A1, COL6A3, COL8A1, COLEC11, COMMD6, COMP, COPS2, COPZ1, COPZ2, COX16, COX17, COX20, COX7A2L, COXFA4L2, CPNE1, CREB3, CREB3L1, CREB5, CRISPLD2, CRLF1, CRYAB, CSRP1, CSRP2, CSRP3, CST2, CST3, CTDNEP1, CTSC, CTSZ, CUX1, CXCL1, CXCL12, CXCL3, CXCL8, CYSTM1, DAP, DARS1, DAXX, DCTN2, DCUN1D5, DDIT3, DDIT4, DDX17, DDX39B, DDX3X, DDX5, DDX50, DENR, DES, DESI2, DLG1, DLK1, DNAJA2, DNAJB9, DNAJC4, DNASE2, DPCD, DPM3, DPP7, DPT, DPYSL2, DPYSL3, DSG2, DST, DSTN, DUSP23, DYRK2, EEF1A1, EEF1B2, EEF2, EGFL7, EGLN1, EGLN3, EGR3, EIF1, EIF2A, EIF2S2, EIF3D, EIF3E, EIF3J, EIF4EBP1, EIF4H, EIF5, EIF6, ELL2, EMC4, EMD, EMP1, EMP3, ENO1, ENO2, ENPP1, EPRS1, ERO1A, ERRFI1, EVA1A, EVL, F2R, F2RL2, FAM107B, FAM114A1, FAM120AOS, FAM162A, FAM174C, FAM204A, FAM89B, FAP, FAU, FBL, FBXO32, FCGRT, FGFR1, FHL3, FIBIN, FILIP1, FKBP10, FKBP11, FMNL3, FN1, FOS, FOSB, FOXC1, FSCN1, FSTL3, FTH1, FTL, FUNDC2, FUOM, FXYD5, GALK1, GAPDH, GCC2, GEM, GFPT1, GFPT2, GLO1, GOLGA7, GOLT1B, GORASP2, GPI, GREM1, GSN, GSPT1, GTF3A, GTPBP4, GUK1, GXYLT2, GYPC, H1-0, HAX1, HCFC1R1, HDGFL3, HDLBP, HEBP2, HEXB, HGF, HILPDA, HLA-B, HLA-C, HLA-DRB1, HMGN2, HMGN3, HNRNPA2B1, HOMER3, HOPX, HSPA9, HSPB1, HSPG2, HTRA1, IARS1, ID1, ID4, IER3, IER3IP1, IFITM1, IFITM3, IGBP1, IGF1, IGFBP2, IGFBP3, IGFBP5, IGFBP6, IGFBP7, IKBIP, IL11, IL1R1, IL32, IL6ST, INAFM1, INHBA, INSIG1, INSIG2, ITGA5, ITGB1, ITGB1BP1, ITM2A, ITPRIPL2, KCNG1, KDELR1, KDELR2, KDELR3, KDM6B, KIAA1217, KLF10, KLHL4, KRT18, KRTCAP2, LAMP5, LAMTOR2, LARP6, LARS1, LDHA, LGALS1, LMAN1, LMCD1, LNPK, LOX, LOXL2, LRP10, LRRC59, LRRFIP1, LSM10, LTBP1, LTBP2, LUC7L3, LXN, MACF1, MAF, MAFB, MAP3K8, MAP4, MAPK6, MAPRE1, MAZ, MDH1, MDK, MEA1, MED8, MEIS2, METRN, METTL26, MFAP2, MGP, MGST3, MIF, MLLT11, MLLT3, MMP2, MMP24OS, MPG, MPHOSPH8, MRAS, MRC2, MRPL3, MRPL54, MRPS6, MSANTD3, MSC, MT1E, MTHFD2, MXRA5, MXRA7, MXRA8, MYBPC3, MYH7, MYL2, MYL3, MYL4, MYL7, N4BP2L2, NACA, NANS, NAP1L1, NARF, NARS1, NASP, NBL1, NDRG1, NDUFAF2, NEDD9, NFIA, NFIB, NFIX, NFKB1, NFKBIA, NHP2, NID1, NIFK, NINJ1, NKTR, NMB, NNMT, NPW, NR2F2, NR3C1, NR4A1, NRBF2, NRBP1, NRGN, NRP2, NSA2, NTM, NUB1, NUCB2, OAZ1, ODAD3, OLFM2, OST4, P3H4, P4HA1, P4HA2, P4HB, PABPC4, PAICS, PALLD, PAPPA, PAPSS2, PARP16, PAWR, PCNP, PCSK6, PDCD6IP, PDGFC, PDGFRA, PDGFRB, PDIA5, PDLIM2, PDLIM3, PDLIM4, PDPN, PDXK, PEA15, PERP, PFDN2, PFKL, PFN1, PGAM1, PGK1, PGM1, PGM2L1, PHGDH, PHLDA1, PHLDA2, PHLDA3, PIEZO2, PIM3, PITPNB, PKM, PLAC9, PLAGL1, PLAUR, PLCB1, PLCG2, PLD3, PLIN3, PLN, PLOD1, PLOD2, PLOD3, PLP2, PLXDC2, PMAIP1, PMEPA1, PMM2, PNCK, PNISR, PNN, PNRC1, POLD4, POLR2I, POLR2J, POLR3D, POMP, POSTN, PPIB, PPP1R14A, PPP1R14B, PPP3CA, PRAF2, PRDX1, PRDX4, PRDX6, PRKDC, PRPF6, PRRX1, PSAT1, PSMD12, PTGES, PTGIS, PTGS2, PTMA, PTN, PTPA, PTPRN, PTX3, PYCR1, PYURF, QKI, QSOX1, RAB1A, RAB31, RAB32, RAB4A, RAB5C, RABAC1, RACK1, RAD23A, RAI14, RALA, RAMP1, RAP1A, RARRES2, RASL12, RASSF8, RBCK1, RBM25, RBM39, RBP1, RCAN1, RCN1, RCN3, RDH11, RECQL, REEP3, REL, RELB, REX1BD, RGS16, RGS2, RHBDD2, RHOA, RHOG, RHOQ, RIOK3, RIPK2, RNASET2, RNF181, RNF187, RRAGA, RRAS, RTL8A, RTN3, RUNX1, RYBP, S100A10, S100A11, S100A16, SAT1, SCD, SCG5, SDC2, SDC4, SEC61B, SEC61G, SELENOM, SELENOP, SEPTIN11, SEPTIN6, SERBP1, SERF2, SERP1, SERPINE1, SERPINE2, SFPQ, SH3BGRL3, SH3GL1, SHISA5, SHMT2, SIGIRR, SLC16A1, SLC16A2, SLC16A3, SLC1A5, SLC20A1, SLC25A37, SLC2A1, SLC38A1, SLC38A2, SLC39A1, SLC39A14, SLC4A7, SLC5A3, SLC6A8, SMAP1, SMCO4, SMIM20, SMIM3, SMS, SND1, SNRNP27, SNX9, SPARC, SPATS2L, SPHK1, SPON2, SQSTM1, SRP68, SRPRA, SRPX, SRSF3, SRSF7, SSC5D, SSPN, SSR1, SSR3, SSR4, SSU72, ST13, STAT3, STAU1, STC2, STK38L, STMN1, STRA6, STUB1, STX2, SULF2, SUPT4H1, TAF10, TAGLN, TAGLN2, TARS1, TCEA1, TECR, TEN1, TES, TFPI, TFPI2, TFRC, TGFB1, TGFB3, TGFBI, TGFBR1, TGFBR3, TIFA, TIMP1, TIMP3, TIPARP, TIPRL, TMED2, TMEM179B, TMEM258, TMEM263, TMEM45A, TMF1, TMSB10, TNC, TNFAIP2, TNFAIP3, TNFAIP6, TNFAIP8, TNFRSF10B, TNFRSF12A, TNFRSF9, TNIP1, TNIP2, TNNC1, TNNI1, TNNT2, TNS1, TOMM7, TPI1, TPM1, TPM2, TPM4, TPT1, TRA2B, TRAF1, TRIB1, TRIB3, TRIM24, TSHZ2, TSPAN2, TSPO, TTC3, TTN, TUBA1C, TUBB2A, TUBB2B, TUBB3, TWIST1, TXNDC5, TXNL4A, TYMP, UAP1, UBA52, UBE2J1, UBE2K, UBE2R2, UCHL1, UFM1, UGCG, UGDH, UNC5B, UPP1, USO1, VAT1, VEGFA, VEGFB, VIM, VKORC1, VTI1B, VWA1, WARS1, WDR1, WDR45B, WSB1, WTAP, XAF1, XBP1, YARS1, YBX1, YIPF2, YIPF5, YPEL5, YWHAG, YWHAH, YY1, ZC3H12A, ZCRB1, ZEB1, ZEB2, ZMAT2, ZNF267, ZYX
Column: 41467_2023_43312_MOESM6_ESM.xlsx-FB4-Supplementary_Table_3_Differentially_expressed_genes_induced_in_HF_vs_control
Caption: COL1A1-positive and GFP-positive cells from the control and CI organoids (Fig. 6A, Supplementary Data **3**)  Supplementary Data 3

Genes (307): A1BG, ABCA8, ABL2, ACBD3, ACOX1, ACTA2, ACTC1, ADAMTS1, ADAMTS5, ADD3, AGT, AHNAK, AKAP12, ANGPTL2, ANXA5, ASPN, ATF3, BASP1, BCL2A1, BGN, BHLHE41, BNIP3, BTG2, C11orf96, C3, C7, CALD1, CALM1, CAV1, CCDC34, CCDC80, CCNL1, CCPG1, CD44, CD99, CDC42EP2, CDH11, CDKN2B, CEBPD, CERCAM, CFB, CFH, CFLAR, CHMP4B, CILP, CILP2, CKM, CLDN4, CLEC2B, CNN1, COL1A1, COL1A2, COL3A1, COL4A1, COL6A1, COL6A3, COLEC11, COQ10B, COXFA4, CREBRF, CRYAB, CRYBG3, CSRP1, CST2, CTSC, CXCL1, CXCL12, CXCL2, CXCL3, CXCL6, CXCL8, DDX39B, DLG1, DPYSL3, DST, DSTN, DUSP1, ECM1, ELK3, ELN, ENAH, ENC1, ENO1, ERRFI1, F2R, FABP5, FAM114A1, FAP, FBLN5, FCGRT, FIBIN, FILIP1, FKBP10, FMOD, FN1, FNDC1, FOS, FSTL3, FTL, GADD45A, GAPDH, GEM, GFPT2, GPC3, GPX3, GPX4, GREM1, GSN, GXYLT2, HCFC1R1, HES1, HGF, HMGB2, HMGN3, HNRNPA1, HOPX, HSPB1, HTRA1, ID2, IER3, IFITM2, IGF1, IGFBP2, IGFBP3, IL1R1, IL32, IL6ST, INAFM1, INHBA, ITGA1, KDELR3, KDM6B, KIAA1217, LDHA, LIFR, LMCD1, LOX, LTBP1, LTBP2, LUC7L3, LUM, MAP4, MAPK6, MDK, MFAP2, MFAP4, MGP, MIF, MMP2, MOXD1, MRC2, MSANTD3, MSC, MT1E, MT1X, MXRA5, MYBPC3, MYC, MYH7, MYL2, MYL3, MYL4, MYL7, MYL9, NEDD9, NFATC1, NFIA, NFKB1, NID1, NINJ1, NKX3-1, NNMT, NR2F2, NRBF2, NRK, NRP2, OGN, P3H1, P3H4, P4HA1, P4HA2, P4HA3, P4HB, PALLD, PAPPA, PDGFC, PDLIM3, PDPN, PGM2L1, PGM3, PHLDA1, PLCB1, PLCG2, PLD3, PLN, PLOD2, PLP2, PLXDC2, PMAIP1, PMEPA1, PNISR, POLD4, POSTN, PPIC, PRDX4, PRELP, PTGES, PTGS2, PTK7, PTN, PTX3, PYCR1, QSOX1, RARRES2, RBMS1, RCAN1, RCN3, RIPK2, RNASE1, RRBP1, RUNX1, S100A11, S100A13, SAT1, SDC4, SELENOM, SELENOP, SEMA3D, SEPTIN11, SEPTIN6, SERF2, SERPINE1, SERPINE2, SFRP1, SIL1, SKIL, SLC16A2, SLC16A3, SLC25A37, SLC38A2, SLC39A14, SLC4A7, SLIT3, SOCS3, SOD2, SPARC, SPARCL1, SPATS2L, SPHK1, SPON2, SQSTM1, SRPX, SRSF3, SSC5D, STAT3, STK17A, STMN1, SULF1, SULF2, SYAP1, SYNPO2, TAGLN, TCF21, TENT5A, TFPI2, TGFBI, TGFBR3, THBS2, TIMP1, TIMP3, TNC, TNFAIP2, TNFAIP3, TNFAIP6, TNFAIP8, TNFRSF12A, TNFRSF4, TNFSF13B, TNFSF15, TNIP1, TNNC1, TNNI1, TNNT2, TPI1, TPM2, TRIM24, TSC22D1, TSPAN2, TTN, TUBA1B, TUBA1C, TUBB2A, TWIST1, TXN, TXNIP, TYMP, VCAM1, VCAN, VCL, VEGFA, VIM, VKORC1, ZBTB38, ZC3H12A, ZEB1, ZEB2, ZFP36
Column: 41467_2023_43312_MOESM6_ESM.xlsx-FB5-Supplementary_Table_3_Differentially_expressed_genes_induced_in_HF_vs_control
Caption: COL1A1-positive and GFP-positive cells from the control and CI organoids (Fig. 6A, Supplementary Data **3**)  Supplementary Data 3

Genes (370): A1BG, A2M, ABL2, ACBD3, ACTA2, ACTC1, ADAMTS1, ADAMTS5, ADD3, ADI1, AGT, AGTRAP, AHCYL1, AKAP12, AMOTL2, ANXA1, ANXA2, ANXA5, APOE, ARHGAP29, ARL4A, ARPC1B, ASPN, ASS1, ATF3, ATP1B1, BBLN, BDKRB1, BGN, BHLHE40, BNIP3, BTG2, C11orf96, CALD1, CALM1, CAV1, CCDC34, CCDC80, CCN1, CCNL1, CD302, CD99, CDH11, CDKN1C, CEBPD, CERCAM, CFH, CHMP4B, CILP, CILP2, CKAP4, CKM, CNN1, COL14A1, COL15A1, COL18A1, COL1A1, COL1A2, COL21A1, COL3A1, COL4A1, COL4A2, COL6A1, COL8A1, COLEC10, COLEC11, COPZ2, COQ10B, COXFA4, CRABP2, CREB3, CREB3L1, CREB3L2, CREB5, CRYBG3, CSRP1, CSRP2, CST2, CTSC, CXCL1, CXCL12, CXCL2, CXCL3, CXCL8, CXXC5, CYP1B1, DACH1, DDX17, DLG1, DLK1, DSTN, EDNRA, EDNRB, EGR2, ELK3, ELN, ENAH, ENC1, ENO1, ERRFI1, EVL, FAM114A1, FAM162A, FAM89B, FAP, FARP1, FBLN5, FCGRT, FHL2, FIBIN, FKBP10, FKBP14, FMNL3, FMOD, FN1, FOS, FOSB, FSTL3, FTL, GAPDH, GEM, GFPT2, GOLGA4, GPI, GPX3, GPX4, GPX8, GREM1, GSN, GUCY1A1, GUK1, GXYLT2, H3-3A, H3-3B, HCFC1R1, HDLBP, HES1, HES4, HEYL, HGF, HHIP, HMCN1, HMGB2, HMGN3, HNRNPA1, HNRNPA2B1, HSPB1, HTRA1, HTRA3, ID2, IER3, IFI16, IFIT3, IFITM2, IGF1, IGFBP2, IGFBP3, IGFBP4, IGFBP5, IGFBP6, IL1R1, IL32, IL6ST, INAFM1, INHBA, ISLR, ITIH5, JTB, JUNB, KCNE5, KDELR3, KIAA1217, KLF13, LAMP5, LDHA, LDLR, LGALS1, LGALS3, LGI2, LIFR, LMCD1, LMNA, LOX, LOXL1, LOXL2, LRRC59, LTBP1, LUC7L3, LUM, MAP3K2, MAP3K4, MAP4, MAPK6, MDK, MFAP2, MGP, MIF, MMP23B, MORC4, MRC2, MSANTD3, MXRA5, MYH7, MYL2, MYL3, MYL4, MYL7, NBL1, NDRG1, NEDD9, NFIA, NFKB1, NGFR, NID1, NINJ1, NNMT, NOVA1, NRK, NRP2, NTM, OGN, P3H4, P4HA1, P4HA2, P4HA3, P4HB, PAG1, PALLD, PCDH18, PDGFRA, PDLIM3, PDLIM4, PDPN, PDXK, PGAM1, PGK1, PGM2L1, PHLDA1, PHLDA3, PKM, PLCG2, PLD3, PLEKHH2, PLOD1, PLOD2, PLP2, PLXDC2, PMAIP1, PMEPA1, PMP22, PNISR, PNRC1, POSTN, PPP1R12A, PPP1R14A, PRDX4, PRELP, PSD3, PTCH1, PTGDS, PTGES, PYCR1, QSOX1, RABAC1, RASGEF1B, RBMS1, RBP1, RCAN1, RCN3, REL, RELB, RHOBTB3, RIPK2, RRAS, RUNX1, S100A10, S100A11, S100A16, SAT1, SELENOM, SELENOP, SEMA3D, SEMA3E, SEPTIN11, SEPTIN6, SERF2, SERPINB6, SERPINE1, SERPINE2, SFRP1, SH3BGRL3, SH3PXD2A, SIL1, SIPA1L2, SIRAL2, SLC16A3, SLC25A37, SLC38A2, SLITRK6, SNX9, SOCS3, SOD3, SORCS1, SOX4, SPARC, SPARCL1, SPATS2L, SPDL1, SPECC1, SPHK1, SPON1, SPON2, SQSTM1, SRPRB, SRPX, SRPX2, SRSF3, SSC5D, SSPN, STAT3, STK38L, STMN1, STRA6, SULF2, SVIL, SYNPO2, TAGLN, TBC1D8B, TCF21, TCIM, TFPI, TFPI2, TGFB1, TGFBI, TGFBR3, THBS1, THBS2, TIMP1, TIMP3, TMBIM4, TMSB4X, TNFAIP2, TNFAIP3, TNFAIP6, TNFAIP8, TNFRSF12A, TNIP1, TNNC1, TNNT2, TPI1, TSC22D1, TSPAN2, TSPO, TTN, TUBA1C, TUBB2A, TXNDC5, TXNL4A, TYMP, UAP1, UCHL1, VCL, VEGFB, VIM, VKORC1, YIF1A, ZEB1, ZEB2, ZFP36, ZNF608
Column: 41467_2023_43312_MOESM6_ESM.xlsx-FB6-Supplementary_Table_3_Differentially_expressed_genes_induced_in_HF_vs_control
Caption: COL1A1-positive and GFP-positive cells from the control and CI organoids (Fig. 6A, Supplementary Data **3**)  Supplementary Data 3

Genes (286): ABCF1, ABL2, ADAMTS5, AKAP12, ALCAM, ANGPT1, ANO4, ANXA1, ANXA2, ANXA5, ARGLU1, ASS1, ATF3, B4GALT1, BASP1, BDKRB1, BMP10, BNIP3, BTG2, BTG3, C11orf96, CALM2, CCDC34, CCDC80, CCN1, CCN2, CDH11, CDKN1C, CDV3, CERCAM, CILP2, CNTN4, COL14A1, COL1A1, COL1A2, COL3A1, COL4A1, COL4A5, COL9A3, COLEC10, COLEC11, COXFA4, CRISPLD2, CSRP2, CST3, CTSB, CTSC, CXCL2, CXCL3, CXCL8, CYP1B1, DCN, DDIT4, DLG1, DPEP1, DSTN, EGR1, ELK3, ELN, ENO1, EPAS1, EPHB2, ERH, F2R, F3, FAM114A1, FAM177A1, FAM43A, FAP, FARP1, FBLN1, FBLN5, FCGRT, FILIP1L, FMOD, FN1, FOS, FSTL3, FTL, GABARAPL1, GEM, GPNMB, GPX3, GPX4, GREM1, GRK5, GSN, GUK1, H3-3A, H3-3B, HCFC1R1, HES4, HGF, HMGB1, HMGB2, HMGN2, HNRNPA2B1, HSPB1, HTRA1, ICAM1, ID2, ID3, IER3, IFI16, IFITM2, IFNGR2, IGDCC3, IGF1, IGFBP2, IGFBP3, IGFBP5, IGFBP7, IL32, IL6ST, INAFM1, INHBA, JAG1, JTB, KDELR3, KIAA1217, KIF21A, LDHA, LGALS1, LIFR, LOX, LRAT, LRRN3, MAP4, MAPK6, MDK, MEF2C, MEST, MFAP2, MFAP4, MGP, MIF, MMP2, MMP23B, MRC2, MSANTD3, MT1E, MT1G, MT1X, MXRA5, MXRA8, MYH7, MYL2, MYL3, MYL4, MYL7, MYL9, NCOA7, NEURL1B, NFE2L2, NFIA, NFKB1, NFKBIA, NID1, NINJ1, NKX3-1, NNMT, NPNT, NPPB, NR1H4, NR2F2, NRK, NRP2, NTM, OLFML2B, OPTN, P4HA1, P4HA3, PDGFC, PDGFRB, PDGFRL, PDLIM3, PDLIM4, PDPN, PGK1, PHLDA1, PHLDA3, PLCB1, PLCG2, PLD3, PLK2, PLOD2, PMAIP1, PMEPA1, PNISR, PNRC1, POLR3D, POSTN, PRELP, PROCR, PSD, PTGDS, PTGES, PTGS2, PTK7, PTN, RARRES2, RBP1, RBPMS, RCAN1, RCN3, REL, RELB, RELN, RGS2, RRAS, RSPO3, RTL1, RUNX1, S100A10, S100A11, SELENOM, SELENOP, SEMA5A, SEMA6D, SEPTIN11, SEPTIN6, SERPINE1, SERPINE2, SERPINF1, SGIP1, SGK1, SKIL, SLC16A3, SLC25A37, SMIM3, SOCS1, SOCS3, SOD2, SPON2, SPRY1, SPSB1, SQSTM1, SRPX, SRPX2, SSC5D, STAT3, SULF1, SULF2, SYAP1, TAGLN, TCF21, TCIM, TFPI2, TGFBI, TGFBR3, THBS1, THBS2, TIMP1, TIMP2, TIMP3, TMEM176A, TMEM176B, TMSB4X, TNFAIP2, TNFAIP3, TNFAIP6, TNFAIP8, TNFRSF12A, TNIP1, TNNC1, TNNT2, TPI1, TRA2B, TSC22D1, TTN, TUBB3, TWIST1, TXNIP, TYMP, UCHL1, UGP2, VCAN, VEGFA, VEGFB, VIM, WNT4, XBP1, YIF1A, ZEB1, ZEB2, ZFP36
Column: 41467_2023_43312_MOESM6_ESM.xlsx-FB7-Supplementary_Table_3_Differentially_expressed_genes_induced_in_HF_vs_control
Caption: COL1A1-positive and GFP-positive cells from the control and CI organoids (Fig. 6A, Supplementary Data **3**)  Supplementary Data 3

Genes (198): ABL2, ACTA2, ACTN1, ADAM17, ADAMTS5, ADAMTS6, AKAP12, ANO4, ANXA2, ANXA5, APLP2, ARRDC3, ATP5F1C, BASP1, C11orf96, CALM2, CCDC34, CDH11, CDK6, CILP2, CKM, CNN1, CNTN4, COL1A1, COL1A2, COL3A1, COL4A1, COL4A2, COL4A5, COL6A1, COL6A3, COL9A3, COLEC10, COLEC11, COXFA4, CSGALNACT2, CTNNAL1, CTSB, CXCL12, CXCL2, CYP1B1, DCN, DLG1, DPYSL3, DSTN, DYNC2I1, ELN, ENO1, FAP, FBXO32, FCGRT, FN1, FOS, FOSB, FTL, GEM, GFPT2, GPI, GXYLT2, HGF, HIVEP2, HOPX, HSPB6, ID3, IER3, IGF1, IGFBP2, IGFBP3, IL32, IL6ST, INAFM1, INHBA, JAG1, KIAA1217, LDHA, LGALS1, LGR4, LIFR, LOX, LUC7L, MAP4, MAPK6, MDK, MFAP2, MGP, MIF, MMP24OS, MRC2, MSANTD3, MSRB3, MT1E, MTHFD2, MYBPC3, MYCBP2, MYH7, MYL2, MYL3, MYL4, MYL7, NDN, NFE2L2, NFIA, NFKB1, NID1, NINJ1, NNMT, NRK, NRP2, NTM, OPTN, PAXBP1, PDE3A, PDGFC, PDGFRL, PDLIM2, PDLIM3, PDXK, PHLDB1, PIEZO2, PLCG2, PLK2, PLOD2, PMAIP1, PMEPA1, POLR3D, PSD3, PTGES, PTN, RAB31, RABEP1, RAI14, RARRES2, RARS2, RBP1, RCN3, RECQL, RELB, RELN, RIOK3, RSPO3, RUNX1, S100A11, SELENOP, SEMA5A, SEPTIN11, SERF2, SERPINE2, SGIP1, SKIL, SLC25A37, SNX9, SPATS2L, SPEN, SPON2, SQSTM1, SRPX, SRSF7, SSC5D, STAT3, SULF1, SULF2, SYNJ2, TAF11, TAGLN, TANK, TBC1D8B, TBX3, TFPI2, TGFB3, TGFBI, TGFBR3, THBS1, THBS2, TIMP1, TIMP3, TLE4, TMEM263, TNFAIP2, TNFAIP3, TNFAIP8, TNIP1, TNNC1, TNNT2, TPM2, TRIM24, TRIO, TSC22D1, TTC3, TTN, TWIST1, USP14, VCAN, VIM, WNT4, ZBTB38, ZEB1, ZEB2, ZFP36
Column: 41467_2023_43312_MOESM6_ESM.xlsx-FB8-Supplementary_Table_3_Differentially_expressed_genes_induced_in_HF_vs_control
Caption: COL1A1-positive and GFP-positive cells from the control and CI organoids (Fig. 6A, Supplementary Data **3**)  Supplementary Data 3

Genes (307): A1BG, ABCC9, ABL2, ACBD3, ACTN1, ADAMTS6, ADAMTS9, ADD1, AEBP1, AKAP12, ANK3, ANKH, ANO1, ANXA2, ANXA5, ARF4, ARL4A, ARPC1B, ASAH1, ASPN, ATP1B1, ATP1B2, ATP5F1B, ATP5MC2, BNIP3, C11orf96, CALM1, CALM2, CALU, CAVIN1, CCN4, CCNI, CDH11, CDV3, CERCAM, CFI, CILP, CNN1, COL15A1, COL16A1, COL1A1, COL1A2, COL3A1, COL4A1, COL4A5, COL4A6, COL5A1, COL5A2, COL6A3, COLEC10, COLEC11, COPZ2, COX17, COXFA4L2, CRABP2, CSGALNACT2, CST2, CTSB, CTSZ, CYP1B1, DLK1, DNASE1L3, DPYSL3, DSTN, EBP, ELN, EMILIN1, ENAH, ENC1, ENO1, ENPEP, EPAS1, EPS8, ERLEC1, ERRFI1, ESAM, EVA1B, F2R, FABP5, FAM114A1, FAP, FCGRT, FHL3, FIBIN, FKBP10, FMOD, FN1, FSTL1, FTL, FXYD6, GATM, GEM, GFPT2, GJA4, GPX3, GPX4, GPX8, GREM1, GRK5, GSN, GSTO1, GUK1, GXYLT2, H3-3B, HDLBP, HGF, HMGB2, HRC, HSPB1, HTRA1, ID3, IER3, IGF1, IGF2, IGFBP2, IGFBP3, IGFBP7, IKBIP, IL32, IMPA2, INAFM1, INHBA, ISLR, ITGAV, ITGB1, ITM2A, ITPR2, JTB, KCNJ8, KDELR2, KIAA1217, KLF13, KLHDC8B, LAMP5, LDHA, LDHB, LGALS1, LHFPL6, LMAN1, LMCD1, LOXL1, LRP1, LRRN3, LTBP1, LTBP2, LTBP4, LUM, MAP4, MAPK10, MARCKS, MASP1, MDK, MEF2C, MEST, MFAP2, MFAP4, MGP, MICAL2, MIF, MMP14, MMP23B, MRC2, MT1E, MT1X, MT2A, MXRA5, MYL4, MYL7, MYL9, NBL1, NCOR2, NFE2L2, NFIA, NFIC, NFKB1, NICOL1, NID1, NNMT, NPPB, NPR3, NPW, NR2F2, NRK, NTM, NUPR1, OAZ2, P4HA1, P4HB, PAG1, PALLD, PBX1, PCDH17, PCDH7, PCDH9, PDE1A, PDGFD, PDLIM2, PDLIM3, PGM3, PHLDA1, PHLDA3, PKM, PLA2G5, PLCB1, PLCG2, PLD3, PLOD1, PLOD2, PLP2, PMAIP1, PMEPA1, POLD4, POLR3D, PPIA, PRDX4, PRLR, PRSS23, PRXL2A, PTGES, PTK7, PWWP3A, RABAC1, RALYL, RARRES2, RBP1, RCN3, REEP3, RERG, RGS5, RRBP1, RUNX1, S100A10, S100A11, SCG5, SEC31A, SEC62, SELENOM, SELENOS, SEMA5A, SEMA6A, SEMA6D, SEPTIN11, SEPTIN9, SERF2, SERPINE1, SERPINE2, SERPINF1, SEZ6L2, SGCD, SKIL, SLC16A3, SLC25A3, SLC25A5, SLC4A7, SNX9, SPARCL1, SPATS2L, SPHK1, SPSB1, SQSTM1, SRPX2, SSC5D, SSR3, STMN1, STRA6, SULF1, SULF2, SVIL, SYNJ2, SYNPO, TAGLN, TANC2, TBC1D8B, TCIM, TGFB1, TGFBI, TGFBR3, THBS2, THBS4, TIMP1, TIMP2, TIMP3, TMED9, TMEM176B, TMEM208, TMEM45A, TMSB4X, TNFAIP6, TNFRSF12A, TNNT2, TPI1, TSC22D1, TSPAN2, TTC3, TTYH1, TUBA1A, TUBB, TYMP, UNC5B, VCAN, VMP1, VWA1, YIF1A, ZEB1, ZEB2, ZFP36, ZNHIT1
Column: 41467_2023_43312_MOESM6_ESM.xlsx-FB9-Supplementary_Table_3_Differentially_expressed_genes_induced_in_HF_vs_control
Caption: COL1A1-positive and GFP-positive cells from the control and CI organoids (Fig. 6A, Supplementary Data **3**)  Supplementary Data 3

Genes (145): A1BG, ABL2, ACTA2, ACTC1, ADAMTS1, AGT, AKAP12, ANXA5, ASPN, BGN, BHLHE41, C11orf96, CDKN2B, CEBPD, CERCAM, CILP, CILP2, CLDN4, CMYA5, CNN1, COL1A1, COL1A2, COL3A1, COL6A3, COL8A1, COLEC11, COXFA4, CST2, CTSC, CXCL2, CXCL6, DPT, DSTN, EDNRB, EEF1B2, ELN, ENAH, ENO1, FAP, FCGRT, FIBIN, FMOD, FN1, FOS, GEM, GFPT2, GSN, GXYLT2, HCFC1R1, HES1, HGF, HSPB1, IFNAR2, IGF1, IGFBP2, IL32, IL6ST, INHBA, KDELR3, KLF13, LAMP5, LDHA, LOX, LTBP1, MAPRE1, MDK, MFAP2, MFAP4, MGP, MRC2, MSANTD3, MXRA5, MYL3, MYL4, MYL7, MYL9, NFIA, NFKB1, NID1, NINJ1, NKX3-1, NNMT, NR2F2, NRK, P4HA1, P4HA2, P4HA3, P4HB, PALLD, PDLIM3, PDLIM4, PIEZO2, PKM, PLCB1, PLCG2, PLOD2, PLXDC2, PMEPA1, POSTN, PPIA, PTK7, RAI14, RCN3, RIPK2, RUNX1, S100A11, SELENOM, SELENOP, SEPTIN11, SEPTIN6, SERF2, SERPINE1, SLC16A3, SNX9, SOCS3, SPARC, SPHK1, SPRY1, SQSTM1, SRPX, SSC5D, STK38L, SULF1, SULF2, TAGLN, TFPI2, TGFB1, TGFBI, TGFBR3, THBS2, TIMP3, TMSB4X, TNC, TNFRSF12A, TNNT2, TPM2, TSHZ2, TSPAN2, TTN, TUBB2A, VCAN, VKORC1, YIPF5, ZEB1, ZFP36
Column: 41467_2023_43312_MOESM6_ESM.xlsx-FB10-Supplementary_Table_3_Differentially_expressed_genes_induced_in_HF_vs_control
Caption: COL1A1-positive and GFP-positive cells from the control and CI organoids (Fig. 6A, Supplementary Data **3**)  Supplementary Data 3

Genes (83): ACTA2, ADD1, ANKRD1, CALM1, CILP, CKM, COL14A1, COL18A1, COL1A1, COL1A2, COL3A1, COL4A1, COL4A2, COL5A1, COL5A2, COL6A3, COPS6, CXCL8, CYP1B1, ELN, ENO1, ETFB, FARP1, FBN1, FN1, FXYD6, GAPDH, GNB2, GSN, HGF, IER3, IGF1, IGFBP2, IGFBP5, IP6K2, ITGA1, LDHA, LRP1, MGP, MIF, MRC2, MXRA5, MYH7, MYL3, MYL4, MYL7, NDUFS4, NNMT, NPPB, P4HA1, PALLD, PGK1, PLCG2, PLOD2, POSTN, PROCR, PXDN, RBM4, RCN3, SERPINB6, SERPINE1, SERPINE2, SPARC, SPARCL1, SPTAN1, SULF2, TAGLN, TENT5A, TFPI2, TGFBI, TIMP1, TIMP3, TJP1, TNFAIP2, TNFAIP6, TNNC1, TNNT2, TSC22D1, TTN, TUBB4B, UPF3A, VCAN, ZFP36
Column: 41467_2023_43312_MOESM6_ESM.xlsx-FB11-Supplementary_Table_3_Differentially_expressed_genes_induced_in_HF_vs_control
Caption: COL1A1-positive and GFP-positive cells from the control and CI organoids (Fig. 6A, Supplementary Data **3**)  Supplementary Data 3

Genes (536): A1BG, ACTA2, ACTC1, ACTG1, ADAM17, ADAMTS1, ADGRA2, AGTRAP, AIP, AK1, AKIRIN1, AKIRIN2, AKT3, ALDOA, ALG13, ALG5, ANAPC11, ANGPTL2, ANO4, ANTXR1, ANXA2, ANXA5, AP2S1, APH1A, APOE, AREG, ARF4, ARGLU1, ARHGAP29, ARHGDIA, ARL2BP, ARL3, ARL5A, ARLN, ARPC2, ASPN, ATOX1, ATP1B1, ATP2B1, ATP6V0E1, ATP6V1D, ATP6V1E1, B2M, B3GAT3, BAD, BASP1, BAX, BCAP29, BCAT1, BCL2A1, BCL7C, BGN, BHLHE41, BNIP3, BRI3, BRK1, BSG, BZW1, C11orf96, C12orf57, C19orf53, C1D, C1orf54, C5orf24, CALM1, CALU, CAVIN3, CCDC47, CCDC82, CCDC90B, CD44, CD63, CD81, CDC27, CDC42, CDC42EP2, CERCAM, CETN2, CFAP97, CFL1, CHCHD5, CILP, CILP2, CISD2, CLDN4, CLNS1A, CLPP, CLTA, CMPK1, CMTM3, CNIH1, CNIH4, CNN1, CNPY2, CNPY3, CNPY4, COL14A1, COL1A1, COL1A2, COL3A1, COL4A1, COL4A2, COL5A1, COL5A2, COL6A2, COL6A3, COL9A3, COMMD6, COPS2, COPZ2, COX17, CPQ, CPXM1, CREB3, CREB5, CREM, CSRP1, CST2, CXCL1, DAD1, DAP3, DCN, DCUN1D5, DDX6, DERL2, DESI2, DHRS7, DHX29, DLK1, DNAJA1, DNAJC19, DNAJC8, DPCD, DPH3, DPM3, DPP7, DSEL, DSP, DST, DSTN, DYNLL1, EEF1A1, EEF1B2, EEF1D, EEF1G, EFEMP2, EHD2, EID1, EIF1, EIF2A, ELN, ELOB, ELOVL5, EMC3, EMD, EMP1, EMP2, EMP3, ENG, ENO1, ERLEC1, ERO1A, EVA1B, EVI5, EVL, EZR, F10, FADS1, FAM162A, FAM89B, FBXO17, FERMT2, FHL1, FHL3, FIBIN, FIBP, FILIP1L, FKBP10, FKBP11, FKBP9, FMNL3, FN1, FNTA, FSCN1, FSTL3, FTH1, FTL, FXYD5, GABARAP, GAPDH, GFPT2, GIPC1, GLRX5, GLT8D1, GLT8D2, GNG5, GORASP2, GPI, GPNMB, GPX4, GRINA, GSN, GSTO1, GSTP1, GTF3A, GUK1, HDGFL3, HGSNAT, HLA-A, HOMER3, HOPX, HSD11B1, IFIT3, IFITM3, IFT22, IFT57, IGF1, IGFBP2, IGFBP5, IGFBP7, IL11RA, IL32, ISYNA1, ITGA5, ITGA8, ITGB1, ITGB1BP1, ITM2A, ITM2C, JAGN1, KCNE5, KDELR1, KDELR2, KGD4, KIFAP3, KLF13, KLF7, KRT19, KRTCAP2, LAMC3, LAMP5, LARP6, LDHA, LGALS1, LIMD2, LITAF, LMAN1, LMCD1, LNPK, LOX, LRRC59, LSM12, LSM2, MAGEH1, MAN1A2, MAP1LC3A, MAP7D3, MAPK1IP1L, MAPRE1, MED31, MED8, MFAP2, MFAP4, MGP, MIF, MLLT11, MMP16, MMP24OS, MORC4, MOXD1, MPHOSPH10, MPST, MRC2, MRPL18, MRPS14, MRPS31, MRPS33, MSANTD3, MSC, MSRB3, MTHFD2, MVB12A, MYDGF, MYH7, MYL2, MYL3, MYL4, MYL6, MYL7, NAA20, NAP1L1, NARF, NDUFAF2, NDUFS3, NEDD4L, NEDD9, NFATC4, NFKB1, NGRN, NHERF2, NICOL1, NIFK, NINJ1, NKAP, NME2, NME4, NNMT, NOTCH3, NPTN, NPW, NR3C1, NRBF2, NRIP1, NTM, NTMT1, NUCB2, NUTF2, ODAD3, ORMDL1, OST4, P3H2, P3H3, P3H4, P4HA1, P4HA2, P4HA3, P4HB, PALLD, PBDC1, PCNP, PDE4D, PDGFC, PDLIM2, PDLIM3, PDLIM4, PDXK, PFN1, PGAM1, PGK1, PGM1, PHB2, PHLDA3, PHLDB1, PIEZO2, PIN4, PKIG, PKM, PLCG2, PLD3, PLOD1, PLOD2, PLOD3, PLP2, PLS3, PMAIP1, PNRC1, POLR3D, POSTN, PPFIBP1, PPIB, PPIC, PRAF2, PRCP, PRDX1, PRDX4, PRDX6, PRSS35, PSMB1, PSMC4, PSMD13, PSMD2, PSMD3, PTGES, PTGIR, PTOV1, PTPA, PTX3, PWP1, PYCR1, QKI, RAB11FIP1, RAB13, RAB18, RAB2A, RAB32, RAB5IF, RAB7A, RAB8A, RABAC1, RAC1, RACK1, RALGPS2, RBCK1, RCN1, RCN3, RDH11, RECQL, RELB, RGS2, RHOC, RIPK2, RNASEK, RNF181, ROGDI, RRAGA, RTL8A, RYK, S100A10, S100A11, SCD, SCG5, SCPEP1, SDC2, SEC23A, SEC61B, SEC61G, SELENOM, SEM1, SEPTIN11, SEPTIN6, SERF2, SERPINE2, SERPINH1, SFRP1, SH3BGRL3, SHMT2, SLC16A3, SLC1A5, SLC25A6, SLC39A1, SMARCB1, SMIM10L1, SMIM15, SMIM3, SNAI2, SNF8, SNX17, SPARC, SPARCL1, SPATS2, SPHK1, SPON2, SPTAN1, SPTBN1, SPTY2D1, SRA1, SREK1IP1, SRPRB, SS18, SSNA1, SSR2, SSR3, SSR4, ST14, STK38L, STMP1, STOML2, STUB1, STX2, SULF1, SYNPO, TAF10, TAF11, TAF9, TAGLN, TAGLN2, TBC1D8B, TCEAL8, TECR, TEX264, TFPI2, TGFB1, TGFB3, TGFBI, THY1, TIFA, TIMP1, TIMP3, TINAGL1, TLN1, TM2D2, TMED9, TMEM179B, TMEM205, TMEM214, TMEM258, TMEM45A, TMEM9, TMSB10, TNFAIP2, TNFAIP6, TNFRSF1A, TNFRSF9, TNIP1, TNNC1, TNNT2, TPI1, TPM2, TPT1, TRIM24, TRMT10C, TRPS1, TSC22D1, TSPAN2, TSPAN4, TSPO, TSR3, TTN, TUBB2A, TUBB3, TXNDC12, TXNDC15, TXNL4A, TYMP, UAP1, UBE2E2, UNC5B, UROS, USO1, UTP11, VCAN, VEGFB, VIM, VPS25, VPS4B, VTI1B, WNT4, WTAP, YIPF2, YIPF5, YTHDF2, ZCCHC9, ZFP36, ZFPL1, ZMYND8, ZNF580
Column: 41467_2023_43312_MOESM6_ESM.xlsx-FB12-Supplementary_Table_3_Differentially_expressed_genes_induced_in_HF_vs_control
Caption: COL1A1-positive and GFP-positive cells from the control and CI organoids (Fig. 6A, Supplementary Data **3**)  Supplementary Data 3

Genes (262): ABCA8, ABL2, ACBD3, ACTA2, ACTN1, ADAMTS1, AGT, AKAP12, ANO1, ANXA2, ANXA5, ARHGEF40, ARPC1B, ARPC2, ASPN, BEX3, BGN, BNIP3, C11orf96, C7, CALM1, CCDC34, CCPG1, CD248, CD99, CDH11, CEBPD, CERCAM, CILP, CKAP4, CKM, CLDN4, CNN1, COL15A1, COL18A1, COL1A1, COL1A2, COL3A1, COL4A1, COL4A2, COL5A1, COL6A3, COL8A1, COLEC11, COXFA4, CST2, CTSC, CXCL1, CXCL12, CYP1B1, DLG1, DPP7, DSTN, ECM1, EDNRB, EGR1, ELK3, ELN, ENAH, ENC1, ENO1, ERLEC1, ERRFI1, F2R, FAM107B, FAM162A, FAP, FBLN5, FBXO32, FCGRT, FHL3, FIBIN, FKBP10, FKBP14, FMNL3, FMOD, FN1, FOS, FOSB, FOXS1, FSTL1, GAPDH, GEM, GFPT2, GOLGB1, GOLIM4, GPC3, GPX4, GRK5, GSN, GXYLT2, HGF, HIF3A, HMGB2, HSPB1, HTRA1, ID2, IER3, IFITM2, IGF1, IGFBP2, IGFBP3, IGFBP5, IGFBP7, IKBIP, IL1R1, IL32, IL6ST, INHBA, ITGA1, ITGB1, JTB, KDELR3, LAMP5, LDHA, LDLR, LGALS1, LIFR, LMCD1, LOX, LOXL1, LOXL2, LRRN3, LTBP1, LTBP2, MAP4, MDK, MFAP2, MGP, MGST3, MIF, MOXD1, MRC2, MSRB3, MT1E, MXRA5, MYBPC3, MYH7, MYL2, MYL3, MYL4, MYL7, MYL9, NCOR2, NEDD9, NFIA, NFKB1, NID1, NINJ1, NNMT, NOTCH3, NPPB, NR2F2, NRK, NRP2, NTM, P4HA1, P4HA2, P4HA3, P4HB, PALLD, PBX1, PDGFC, PDGFRA, PDLIM3, PGAM1, PGK1, PHLDA1, PHLDB1, PIEZO2, PKM, PLCB1, PLCG2, PLD3, PLOD1, PLOD2, PLS3, PLSCR1, PLXDC1, PMAIP1, PMEPA1, POLD4, POSTN, PPP1R12B, PRDX4, PRSS35, PTN, PXDN, QSOX1, RAI14, RAMP1, RBMS1, RBMS3, RBP1, RCN3, REEP3, RNASE1, RRAS, RRBP1, RSPO3, RUNX1, S100A11, SDC2, SELENOP, SEMA3D, SEPTIN11, SEPTIN6, SERF2, SERPINE1, SERPINE2, SH3BGRL3, SH3GLB1, SKIL, SLC16A3, SLC38A2, SLC4A7, SLIT3, SNX9, SPARC, SPARCL1, SPATS2L, SPHK1, SPON2, SPRY1, SQSTM1, SRPX, SRPX2, SSC5D, STAT3, SULF1, SULF2, SYNPO2, TAGLN, TCF21, TFPI2, TGFB1, TGFBI, TGFBR3, TIMP1, TIMP3, TNC, TNFAIP6, TNFRSF12A, TNNC1, TNNT2, TPI1, TPM2, TPM4, TSC22D1, TSHZ2, TSPAN2, TTC3, TTN, TUBB2A, UACA, VCAN, VKORC1, YIPF5, ZBTB38, ZEB1, ZEB2, ZFP36
Column: 41467_2023_43312_MOESM6_ESM.xlsx-FB13-Supplementary_Table_3_Differentially_expressed_genes_induced_in_HF_vs_control
Caption: COL1A1-positive and GFP-positive cells from the control and CI organoids (Fig. 6A, Supplementary Data **3**)  Supplementary Data 3

Paper: PMC10713677 (part 3 of 3)
